Gene lists read by software from the paper's tables and supplementary files (Rummagene). Names were converted to human gene symbols, whatever the organism studied; row order is not kept.

Genes (51): ZNF541, ZNF597, ZNF461, ZNF669, ZNF668, ZNF534, ZNF74, ZNF644, ZNF544, ZNF770, ZNF561, ZNF585B, ZNF268, ZNF283, ZNF655, ZNF346, ZNF420, ZNF688, ZNF410, ZNF646, ZNF653, ZNF280B, ZNF225, ZNF569, ZNF227, ZNF654, ZNF45, ZNF776, ZNF75D, ZNF460, ZNF284, ZNF267, ZNF445, ZNF717, ZNF567, ZNF398, ZNF26, ZNF585A, ZNF223, ZNF221, ZNF197, ZNF107, ZNF18, ZNF341, ZNF675, ZNF513, ZNF566, ZNF503, ZNF138, ZNF444, ZNF775
Column: 9255494.f1.doc-3-gene_names; 9255494.f1.doc-4-Gene_names
Caption: Figure S1: expression distributions of ZNF genes of patients with breast cancer. Figure S2: the landmark analysis of ZNF341 in radiotherapy patients with TCGA data. Figure S3: GSE31863 data. (a) Hierarchical clustering analysis. The top red and black bands denote the clustered radiosensitive (RS) and radioresistant (RR) patients, respectively. (b–d) The survival curves under radiotherapy and nonradiotherapy for both clustered radiosensitive (RS) and radioresistant (RR) patients. Figure S4: recurrence-free survival stratified by Cox model in GSE31863. (a) RS group. (b) RR group. (c) All radiotherapy patients. RT, radiotherapy; NRT, nonradiotherapy; RS, radiosensitive; RR, radioresistant. Figure S5: coefficient paths for the TCGA data. Figure S6: overall survival stratified by CoxBoost prediction model. The survival curves comparison of radiotherapy and 4-gene-based signature in (a–c) TCGA data and (d–f) METABRIC data. RT, radiotherapy; NRT, nonradiotherapy; RS, radiosensitive; RR, radioresistant. Figure S7: the HR estimation for high expression (High) vs. low expression (Low) of ZNF genes in the CoxBoost prediction model of radiotherapy patients. (a) TCGA data, the adjusted factors are age, pathological stage, histological type, ER, PR, HER, and chemotherapy. (b) METABRIC data, the adjusted factors are age, grade, histological type, ER, PR, HER, and chemotherapy. Figure S8: recurrence-free survival stratified by CoxBoost prediction model in GSE31863. (a) All radiotherapy patients. (b) RS group. (c) RR group. RT, radiotherapy; NRT, nonradiotherapy; RS, radiosensitive; RR, radioresistant. Figure S9: a random forests prediction model. (a) Model prediction error rate for different numbers of survival trees. The prediction results of the random survival forest model on the (b) TCGA dataset, (c) METABRIC dataset, and (d) GSE31863. Figure S10: TCGA data. (a) Hierarchical clustering analysis based on 31 genes. The top red and black bands denote the clustered radiosensitive (RS) and radioresistant (RR) patients, respectively. (b–d) The survival curves under radiotherapy and nonradiotherapy for both clustered radiosensitive (RS) and radioresistant (RR) patients. Figure S11: METABRIC data. (a) Hierarchical clustering analysis based on 31 genes. The top red and black bands denote the clustered radiosensitive (RS) and radioresistant (RR) patients, respectively. (b–d) The survival curves under radiotherapy and nonradiotherapy for both clustered radiosensitive (RS) and radioresistant (RR) patients. Figure S12: overall survival stratified by RSI. The survival curves comparison of radiotherapy and 4-gene-based signature in (a–c) TCGA data and (d–f) METABRIC data. RT, radiotherapy; NRT, nonradiotherapy; RS, radiosensitive; RR, radioresistant. Table S1: univariate and multivariate Cox regression analysis of breast cancer clinical indicators and total survival in the TCGA data. Table S2: univariate and multivariate Cox regression analysis of breast cancer clinical in [...]

Genes (7): ZNF503, ZNF653, ZNF18, ZNF541, ZNF341, ZNF717, ZNF644
Column: 9255494.f1.doc-5-Gene_names

Paper: PMC8423582
